Source: Rummagene, which extracts columns of genes from supplementary tables. Genes are given as human symbols even where the study used another organism, and not in the table's order.

Genes (9): TPX2, DEPDC1, PCLAF, MAD2L1, CDK1, RRM2, NEK2, ZWINT, PTTG1
Column: Table_7.XLSX-工作表1-Gene
Caption: (CDK1), serine/threonine-protein kinase Nek2 (NEK2), DEP domain-containing protein 1A (DEPDC1), and ZW10 interactor (ZWINT) (**Supplementary Table 7**)  Prognostic value of the nine genes in the HBV-related HCC patients of the TCGA cohort  Click here for additional data file

Genes (1447): ADAMTS13, SLC39A14, ANKRD13B, CYP19A1, MAGEA1, MDFI, ASPNAT, CLTRN, KHDC4, ARL16, MRO, FBXL19, HDAC11, CSRNP1, PLPPR2, FANCD2, CFL2, RTKN2, APOF, PLEKHG4, CXCL14, LIG1, CLSPN, TROAP, TAPT1, GRAMD1C, SPRYD4, LILRA5, NARF, TONSL, CD4, VPS45, ATP6V1C1, DNAH17, FER1L6, CAT, CCN1, SEPTIN3, PXDNL, CLCNKA, CHGA, OR2I1, GPAA1, CENPI, GNAL, SLC9A9, MKI67, CDCA7, TSPO2, MT1X, ITPKA, UCHL1, CEACAM20, C1RL, GRAMD1A, PLXNA1, CNIH4, DUSP9, KIF2C, RRM2, WDR97, GADD45G, LILRA1, CD200, GPSM1, KITLG, MYO19, SERPINA1, LAMA4, HS3ST3B1, CKAP2L, YEATS2, AGO2, JRK, TPPP2, DNMT1, CDCA5, ATP6V1B1, KCNJ11, FLNC, ZNF251, MSI1, PDIA2, MEX3A, IGF2BP2, FOXL1, KMO, RFX8, SIGLEC11, POLQ, FPR2, PLSCR4, SAA4, HHIPL2, PIGV, KMT5C, KIFC1, TUBB3, DYNLT5, SIGLEC7, ZNF618, EGR1, REG3A, NOTCH3, TRIM71, TOP2A, RHO, PRAME, GPD1, SDC4, SACK1D, OLFML2B, PPP1R1B, PRAM1, H3C4, ASPM, TSEN54, GNG4, SMIM19, HOXC6, FAM167B, MAT1A, ADRA2B, GALNT10, SIX1, GBA3, CENPF, RHBDL1, TP73, SCG2, BCHE, ORC6, SLC7A11, IL13RA2, ZNF517, MSH5, ATAD5, GPC2, SCAMP3, PTH1R, CEL, ZNF219, PRR16, C1orf35, ACACB, IGF2BP1, CALY, MT1E, NAT1, GDF2, MRAP2, ZNF296, CEBPD, ACADS, CA12, ACP4, POLR1E, LRRC1, CDK16, CLEC4G, SERPINH1, RTL10, CDC25C, TMC7, FERMT2, LCN2, PYCR1, ZNF213, TNNC1, STX1A, C8orf33, DNM3, CCL14, PKMYT1, NAAA, NETO2, RACGAP1, G6PD, FBXL18, TEX26, ESCO2, ACVR1C, IDNK, CCT3, ARID3C, LMNB2, SIGLEC1, GSTZ1, SULT1A1, PDGFRL, COXFA4L2, SUCLG2, CD300E, PHEX, PLXDC1, RNASEH2A, DYNC1I1, TMEM266, PGLYRP1, SYNE1, SERPINB8, SMC1B, BIRC5, CD1D, FAM13A, BFSP1, NAT9, CCDC137, LPA, AGBL4, RAD51, CENPO, P4HA2, FSTL4, SPATC1L, MAPK12, DNMT3A, ACSL4, STC1, CKS1B, ECM1, RETREG1, C5orf34, GINS3, FGF13, ATOH8, ELFN2, TRPC6, KIF20A, UBD, UNC5A, MS4A6A, JUNB, RPS6KL1, TBX15, DSTYK, UNKL, PCLAF, MELK, PRRG3, CBFA2T3, VIPR1, UGP2, REG1A, CEND1, ABCC5, RIPK4, SERPINI1, LRRC10B, PLPBP, NT5DC2, SEPTIN5, TANGO6, QTGAL, CCBE1, SNRPE, VWF, PLA2G6, PSORS1C1, BICDL1, WDR62, RHNO1, ID2, RD3L, ID1, CABYR, MRPL53, ORM1, SLC2A5, AIG1, ZBTB40, ANKRD52, KIF15, PPM1F, PGC, ARL5B, ZNF512B, FOXC2, LOX, COL15A1, RNFT2, SLC31A1, HOXD4, ZIC5, STMND1, CDKN2A, ZFP41, PALM2AKAP2, FAP, CDCA3, FRRS1L, ALDH8A1, SGO1, PTK7, CETP, NR4A1, SLC52A2, MYBL2, EFNB3, FOS, FANCG, PRR11, CAPN9, PYGB, KCNE5, RCL1, OSBP2, PIGU, TSLP, MCM3, GJC1, ASB16, GINS1, AMDHD1, CCDC25, RASGEF1B, POLA2, NDOR1, ZNF687, OTUB2, ZC3H3, GIT1, PXDC1, MDK, EXO1, NCAPD2, GAD1, CASKIN1, EDIL3, KLF11, PPP1R14D, SLC35D1, ADGRE1, CA8, PCDHB2, ZNF74, POU2AF3, MPP3, MCL1, SLC16A2, PMFBP1, KCNN2, NEIL3, AFF2, RFC4, FAM162B, AP5Z1, UBAP2L, MCM2, IL33, SP6, DIRAS1, CPT2, KIAA1614, SLC6A9, GLI4, DBH, PHACTR3, HASPIN, PTGR3, FOXD2, N4BP2L1, KCNJ5, SUCO, CBX2, PRND, MAP7D2, JUN, PCK1, UHRF1, EVX1, TICRR, SMG9, SCX, HPS5, TRIM65, OLFML2A, RMDN2, KCNF1, CBFA2T2, DDX39A, C8B, ACOT12, SLCO1C1, GABRD, NTF3, PEA15, CDC37L1, ARHGAP33, ETS2, COCH, CACYBP, TRIM45, ARTN, CENPA, ZFP62, RIBC2, KIF24, CCDC71L, ZFP1, MIP, PDE2A, HCN2, PTPN14, FUT2, PER1, ARHGEF11, HMMR, MT-ND5, MT-ND3, LRG1, CATSPERH, GABRE, MYO18B, MT-ND4, CCHCR1, DMD, ZKSCAN3, NEU1, KIF14, OTX1, PLVAP, ETV4, MAFG, N4BP3, PODXL, AZGP1, TARBP1, HAAO, IER2, CYP2C19, FAM81A, IL33R, YJEFN3, ZC2HC1C, CBR4, NGFR, DGKI, CR1, ACAN, IL1RN, NSUN6, CIP2A, KCNJ6, FOXK1, MESP2, MAD2L1, RIDA, AJM1, THY1, ST8SIA6, ALAS1, CEP250, ANGPTL6, FLVCR1, AMBP, SLC26A2, ZNF607, SDHB, ZNF707, FEN1, PPOX, C1orf198, OSBPL3, MXD3, PLXNA2, NAA40, CD81, HHIP, ADGRG7, CRAMP1, PIF1, SPARCL1, SNRPB, CYP2C8, RAB11FIP4, LRRN3, ACAA1, NAT2, SFN, HOXB9, MATN3, PIGC, COL24A1, NOX4, KLHL15, RNF152, CENPH, CLCN2, IL10, LILRA2, CCNE1, STMN1, TK1, ENAH, CD5L, NELFE, KNTC1, PAMR1, AQP3, PIM1, BUB1, INSRR, ITGA9, LYVE1, MAGEB17, HOXD10, BRSK2, CSPG5, SIX4, H2AC7, QRICH2, MCM8, BDKRB1, GABRQ, PARPBP, HEY1, ARFGEF3, MS4A7, ABCB5, MSH2, KIF19, SCRIB, CSPG4, CD244, CFI, BAIAP2L2, FBLIM1, CACNG4, DNAJC25, MOGAT2, COX4I2, EPHA2, SPMIP1, PRPF3, F8, KIF11, TGM3, PIMREG, FXN, SERPINE1, GAREM2, NADK2, ARHGAP10, SF3B4, USP21, TRIM17, AADAT, GPR35, VPS72, GNAZ, DCST2, PAQR4, LINGO1, ANLN, KAT2A, DMBT1, MNS1, P2RY13, PBLD, KIF18B, SLC36A1, CDCA4, KLC2, PON3, DDX11, P2RY12, TESMIN, CTBS, IGF2BP3, BCKDHB, PIK3C2B, MAPT, STRIP2, SMIM45, RNF24, SERPINA11, MTFR2, EPHB1, LYPD2, HOGA1, IGSF3, IGDCC3, GOLPH3L, CRHBP, PTTG1, SELENOM, TSSK6, CEP152, SLC17A8, SLC30A3, CPA6, BHLHE40, PTGES, MAFA, ATF3, B4GALNT1, ESM1, TRPM8, HOXD1, RDH16, PBK, GTSE1, FAM111B, ADH4, PRRX1, SEZ6, NRG2, ECHS1, H2AX, MT-ND2, KCP, NXF3, SANBR, COL9A1, PRDM15, TRIM59, MT-ND6, SPECC1, CYP39A1, AGMAT, CLEC12A, FABP4, TTC39A, NDC80, DAND5, NR2C2AP, CD302, EBF3, FXYD1, IBSP, CDH24, CHEK1, FANCB, TENT5A, INPP5J, SIGLEC16, DLL4, TTC36, BMP5, ANO2, CD300A, DHRS1, GNA14, RAB3B, AP3M2, AKR1B10, CTSV, ERLIN1, RAD54L, CELSR3, KCTD7, EMX1, ADH1A, LY6E, C20orf204, ASPA, NUDT1, SEMA3F, HSPB1, TRIM50, ALPK3, MCM6, TMEM74B, H4C8, TTC13, KPNA7, CPAP, CERS1, ZBTB12, CCDC154, CENPU, MAMSTR, ETFRF1, RUMY2, GPC3, SERPINF2, NOL12, CNTNAP1, NKIRAS1, RDM1, RASD2, NR4A3, RHOB, SGO2, TRIP13, APLP1, FCN2, ZNF646, PGM1, NECAB3, GPRIN1, ITGA6, S100P, RFLNA, DQX1, ALB, DIRAS3, ALDH2, TFPI2, ADGRL1, NCAPH, FAHD2A, POLD1, H2AC13, RBP7, PITPNM3, SLC25A47, TMEM178B, POLE2, C1R, ZHX1-C8orf76, S100A3, SPOCK1, FTCD, DNMT3B, CENPE, EME1, KCNQ3, VMO1, ILF2, TH, EML6, PABPC1L, NRIP2, AXL, CCL23, PNMA3, SCNM1, UBE2S, ZNF740, SLC9D1, PDGFA, HPDL, SLC9A3, GMNN, ZWINT, ACSL1, ADCY6, CYP26A1, ALDH6A1, PDE1C, ASPG, TBX4, COL4A1, P3H4, TRAIP, FATE1, DHTKD1, GBA1, SIGLEC9, NUF2, CCDC34, FBF1, TUBE1, C4orf46, GBX2, CDT1, GAS2L3, CDH13, TEX11, CENPL, PSCA, ERCC6L, ZBED8, ST3GAL6, TRAPPC3L, SSR2, MAPK11, TPX2, SMKR1, MBL2, MTHFD1L, UBE2C, E2F1, TMEM82, HIGD1B, TMEM201, DUSP6, SMYD3, HK3, TCIM, MIOX, ROBO1, TMEM164, MUC13, DIPK2B, IGDCC4, JDP2, ACAT1, CEP41, CCNE2, SOCS7, SLC22A1, DRP2, CISH, CDC7, RASGRF1, ZNF605, NES, PACC1, CYP4A22, COG2, SPDL1, MESP1, DBT, TLCD4, LZTS1, ACTL8, SIX2, STIL, COX7B2, CUEDC1, PSPH, BEND3, SAPCD1, CDKN2B, DBF4B, MROH1, GCDH, APLN, NEK2, MCAM, CDK1, EFNA3, STARD5, TTK, NFIL3, FANCC, ACADSB, CPEB3, KCNH4, NDRG2, RUMY4, THBS4, VSIG4, LAMC1, SLC7A10, CPXM1, LRRC37A3, C21orf58, KIF18A, DNAH14, THBS1, ADAMTS7, TIGD3, BKGD, RNF157, TCF19, ADK, PAGE4, IRAK1, HSP90AB1, COL4A2, HMGCL, LIN9, CXCL12, RAB6B, IQCC, STEAP3, DEPDC1B, NUDT17, TTR, CENPM, PFKFB2, RASGRF2, MAP2K3, C1orf162, CUL7, DIAPH3, RASL12, DHODH, PANK1, ZNF696, PAFAH1B3, AQP7, DNAJC6, CDC25A, ISX, SCIMP, FPR1, WDR76, LEAP2, MYO1A, CHAF1B, BMP10, C9orf72, ARHGAP39, TMEM26, NUDT10, CCNB1, IGFALS, PCDH17, LMNA, PHLDA1, RGMA, ZNF775, SLC6A8, MAG, DBN1, MPZL1, SPSB2, GHR, EGR2, DHX34, MEP1A, RGS5, FAM180A, LRRC4, PEX11G, SPP1, MTCL2, PEMT, MMP11, TM4SF20, GLP1R, ORM2, TIMD4, CSMD2, CLEC1B, SPARC, AACS, HOXA3, HRCT1, OIT3, RAD51AP1, ITGA2, SAPCD2, DENND4B, PPP2R2C, UCK2, ARHGAP22, FAM171A2, CACNA1E, CHST1, PLGLB2, CSAG1, HSF2BP, WFS1, TLCD1, KCNH6, PVALB, CKAP2, MAFF, ZNF692, CASS4, ASPHD1, OR51E1, CEACAM4, CARMIL3, INCENP, KCNH2, ZNF681, CEP131, MMUT, COL2A1, UBE2T, CYB561D1, GCSH, TMEM132A, SOWAHC, HAVCR1, AURKA, ADGRB3, NPHS1, CDKN2C, SARDH, HOXA10, NHSL3, DKK1, SLC35E4, TMEM106C, TP53I3, TAGLN2, ACSM3, KCNK9, DLK2, ABLIM2, NNMT, GLYATL1, SLC22A31, TOMM40L, DPF3, CYP4A11, SLC26A6, TERT, ASS1, SFI1, OSR2, MCM10, EBF1, ADAM15, MARCO, DLX5, TBC1D31, TRIM16, KCNC1, EZH2, ORC1, SOCS6, CTHRC1, HOXA13, EBF2, PRC1, SLC7A8, PCBP4, KLF6, AFP, VKORC1, MT-CYB, ASIC1, SCN4A, MAST2, GPM6A, SKA1, LILRB5, EN2, AMHR2, NALF2, TMEM184B, TRIB1, CDH19, DNASE1L2, HMGXB3, TMEM220, MMP14, TBXA2R, COLEC12, PI15, INTS8, KLKB1, EHMT2, SBF1, SLC25A20, NOCT, GCH1, BCAS4, CLEC4M, SOCS2, RDH5, RECQL4, DVL2, ARHGEF39, KIF4A, MCM7, STAB2, WDHD1, KBTBD11, FANCE, SYT3, ASIC3, VAX2, SNCG, TNFRSF4, FBP1, GRHPR, SPC25, PRRT3, CYP2B6, FGF23, TEX19, GPSM2, EPS8L3, DUSP1, CDCA8, CDC20, TLCD3B, EPPK1, TPM2, PEG10, STK39, PDE4C, LCAT, DSCC1, AGTR1, LYPD1, KDM8, RAD54B, BLTP2, IL1RAP, IVD, MND1, HOXD9, AFM, LDLR, FOXM1, MTBP, CENPW, ERFE, SLC39A10, LRAT, ADH6, ASF1B, HAGHL, NPFFR2, ZNF8, WNT3A, DNER, PTP4A3, SACK1H, C12orf75, CRYBG2, CDCA2, PCNX3, ABCC10, PRMT2IP, SPRY2, ENO3, STIP1, H2AZ1, GHRHR, CD163, H4C5, H4C14, HMGCLL1, KCNN3, ZFP36L1, CD160, TRIM11, JCAD, MT2A, COL6A6, CENPK, EPCIP, SEMA5B, ATAD2, RPTN, NMB, CYP1A2, SHCBP1, MSX1, PNP, RND3, SLC22A10, REEP2, SKA3, PYGO2, RNF125, FER1L5, EPM2A, UPK3A, HOXC9, FRMD4B, NECTIN1, ITLN1, AKR1B15, ARHGAP11A, WDR4, SEZ6L2, POLR1A, TMT1A, CHAF1A, ETFDH, ANKS3, C5orf46, MEP1B, LRRC55, E2F8, MED22, UNC13A, STRA6, BCO2, VASH2, LHX4, MLYCD, RAB24, BUB1B, MYO15B, GNPNAT1, UNC119B, CAD, THEM5, LOXL2, MT-CO3, CD34, PLPP3, RXFP1, TEAD2, MAP3K9, GLDN, CCNF, RET, KIF23, DEPDC1, IQCE, DLG5, SPSB4, NSD2, EFNA4, MT1F, TINAG, TLCD5, TMEM120B, DOCK3, PLK1, CDC6, SPC24, L3MBTL1, TPBGL, MAN1C1, NTM, CMTM4, TIGD5, RCAN1, SPRED3, TACC3, FCN1, SSUH2, EPHX2, MT-ND1, GNAO1, JAG2, INKA2, AVPI1, MSRA, ERRFI1, WEE1, MT-ND4L, NSMCE2, ANGPT2, CAP2, PNRC1, COMT, BOP1, GADD45B, IDUA, NCAPG, EPB41L4B, NPY1R, NUSAP1, BMPER, TCOF1, PKM, ZNF572, MASP1, CHML, LDLRAD1, TCF15, DCN, HPX, PDLIM7, SEC24B, CEP55, NANOS1, IRF8, CAPN8, SIPA1L3, ACAA2, INHA, CRLF2, SYN3, MT-CO2, RUMY3, LIFR, PHF19, FGD1, SOWAHA, DNASE1, KLF10, CHTF18, SPATS2, SLC45A4, CDKN3, KIFC2, TCF3, HELLS, INMT, ARID3A, ESR1, LOXHD1, TLDC2, PLK4, GAREM1, EGFL6, SLC4A11, CCL3, CCDC28B, CAPN11, DTNA, H2BC18, SLC9B2, IQGAP3, RUSC1, HSF4, DIO2, PSAT1, FGB, COL8A1, CEP72, FANCI, PRIM2, ENTREP3, ADRA2C, FCN3, COA6, MTHFD2L, DACH1, ZFP36, DSN1, SEMA6C, XRCC2, CD14, CCDC142, DCST1, XRCC3, LY6H, C8A, PZP, FBXO43, C21orf91, EPHX4, CASTOR2, GSDMC, HES2, SPINDOC, NQO1, ZNF695, NXPH4, C20orf144, ANTXR2, CACNB4, KPNA2, APOBEC3A, PLIN2, HMGA1, PITX1, DLC1, S100A12, STC2, NOAZFP, MMAA, ACKR5, HDAC4, MFGE8, COLEC10, NDST3, RHPN1, BLM, SLC7A6, E2F7, FOSB, EDNRB, CCNB2, DLGAP5, H2AC17, RFX5, MT-ATP8, TIGD1, ZIC2, MAP2K1, CCNA2, HAMP, DUSP5, CD109, SCGB3A1, SRRM3, DSCAM, HROB, PLEKHG2, CENPP, CREG2, FEZ1, UBALD1, GNE, FOXO1, CPLX2, HOXD3, MT-ATP6, USP49, PLPPR4, ADM2, DRC10, EHD3, TMEM145, SFRP4, ASPDH, E2F2, OIP5, LPL, WHRN, FAH, MSTO1, ABAT, IL3RA, ADRA1A, MT-CO1, GPR19, SH3PXD2B, FAM222A, TMEM81, SLC25A29, CDC45, CCN6, SMG5, UBXN8, BCAN, LEF1, HJURP, KRT1, LARP1B, CRYGS, SPDYA, TMEM79, CDA, SERTAD1, PPP1R3B, AKR1C3, ADGRB2, FCGR3A, LRRC14, CCDC93, SLC38A2, ANKRD55, CFP, ECT2, PDGFB, TRIM25, FAAP24, MCC, NR4A2, BCL9, MCM4, MAPK8IP2, NPEPL1, SPOCD1, B4GALNT2, FOXS1, VSTM1, RFPL1, DNASE1L3, TEDC2, MRC1, GRIN2B, CMTM6, DTL, ALDH1B1, MPC1, SKAP1, IGFBP3, AURKB, GABBR2, HOXD8, BDH2, ACLY, HGF, PSMC3IP, TBC1D16
Column: Table_4.XLSX-Count_sig_deg_Tumor-vs-Normal-s-id
Caption: Supplementary Table 3. The results of the DEG analysis of TCGA are listed in **Supplementary Table 4**  The results of DEGs analysis of TCGA  Click here for additional data file

Genes (767): KCNN2, KIF11, NR0B2, PLVAP, ANO1, LRRN3, CNDP1, C8B, SYTL5, PBK, FHL2, FCN2, DTNA, KLF4, SFRP1, CRHBP, COL8A1, PRIM1, SERPINA4, S100A8, SLC25A47, CYTIP, BIRC5, CDKN1C, FIRRM, CALHM6, HPGD, ADAM9, MT1X, LIPC, TRIP13, CCNB2, DNAJC12, COMT, KDM8, HBB, ESM1, NDC80, CCNE2, TTC36, RSPO3, CAP2, NR1I3, ABCA8, SLCO4C1, TRIM22, CLDN10, PHLDA1, SMIM24, TDRKH, ZFPM2, OLFML2B, GADD45A, IRF8, PON1, GMNN, MTFR2, CD69, OIP5, N4BP2L1, IRAK1, TP53I3, CLEC4M, CCL20, FEZ1, COLEC10, MCM6, AGBL3, HAMP, PHGDH, SLC13A5, CLEC1B, ADAMTS13, DNASE1L3, SYNE1, CDKN2B, PEG10, FGL2, SLC41A2, TBC1D16, FOSB, ACACB, CLGN, OIT3, CYP2C9, SLC10A1, TRIM71, EPB41L4B, UGT2B28, CXCL12, DTL, SLC26A3, LIFR, NAMPT, ACAA1, SERPINB9, NCAPG, FANCD2, ANK3, IL1RAP, TREH, GREM2, TMEM45A, UBE2C, GRAMD1C, CDC25C, CYP8B1, NR4A2, UHRF1, FAM110C, KAZN, C1RL, GPT2, AGL, PSAT1, TENM1, GAS1, MAD2L1, BCHE, ANG, VNN1, MS4A6A, PAMR1, FOXP2, ID1, CD5L, ADAMTSL2, REG3A, NOCT, CNTN3, FAM151A, GNAL, GDA, POLE2, ATF3, APOF, SULT1A2, MRO, UGT2A3, TSLP, SMYD3, PGLYRP2, PDZK1IP1, C1orf162, PFKFB3, PWWP3B, ANXA10, PDE11A, MAGEA1, CCL5, TCIM, WDR72, CDK1, ETFDH, DLGAP5, CFHR4, CENPH, CTNNA2, ALDH3A1, CNTN4, FREM2, FYB2, MCM4, LCN2, TDO2, RAB26, CDC6, CD163, CDA, IDO2, PNP, HRCT1, ZBED8, SEMA6D, ENO3, PCK1, IGFALS, ATF5, AKR7A3, PANK1, CRISPLD2, PHYHD1, CTHRC1, COLEC11, BASP1, LYZ, TOX3, GCH1, E2F8, CYP4A11, GGTLC1, MAGEA12, FABP1, MRC1, HGF, CCBE1, EDNRB, TPPP2, RAD51AP1, MYO10, COL4A3, CYP2C18, DNMT3L, SLC6A12, SLC27A2, ADGRG2, CYP2J2, ACSM3, PLA1A, ROBO1, ARRDC4, IYD, PALM3, COL15A1, NUSAP1, PTGDS, ZWINT, C11orf96, LUM, PTGIS, CXCL2, SH3YL1, HAO1, FXYD2, ZGPAT, SOCS2, FAHD2A, DPYS, RBM24, THBS1, TRIB1, HYAL1, COX7B2, SPRY2, CDC37L1, CYP3A43, TFPI2, FOXO1, KLKB1, MT1H, PRKAA2, SMPX, KMO, ADGRG7, PTH1R, KCNJ16, FOS, SERPINE1, FXYD1, CHML, GPR146, TAF1A, ECM1, PEG3, CRP, NAT2, AKR1D1, MT1E, HMMR, CXCL6, AADAT, SRD5A1, PTPRD, STXBP6, PYROXD2, SLC7A11, ENAH, SACK1D, MBL2, HELLS, SERPINI1, STIL, PAGE4, ANKRD55, EXOC3L4, NPW, TRIM16, SLC17A2, RAP2A, CA5A, JDP2, LGSN, SLC28A1, SORL1, PPID, ACADS, CYP2E1, C3orf85, GSTZ1, CDKN3, SPIDR, BUB1B, POU2AF1, TRPM8, GLDC, GJB2, SIGIRR, FGF13, PZP, ACOT12, PCDHB14, CDC7, MT1F, CFP, RFC4, ASPA, KANK4, MYH4, CYP4V2, MCC, CYP2A7, MAN1C1, ANLN, ACADL, GLS2, RND3, ANXA2, TNFRSF19, RCL1, SERPINF2, PPP1R3B, LPA, NR3C2, PLSCR4, EGR1, AKR1C4, CETP, MSRA, ETNPPL, GDPD1, AURKA, GCKR, TCF19, S100P, PCK2, SARDH, SAMD5, EZH2, GIPC2, ART4, GTSF1, IL13RA2, OTUD6B, ACSL4, LECT2, UBE2S, THRSP, SSX1, STEAP3, MMP12, B3GNT5, MT1M, ARG1, PPBP, THY1, TBC1D31, SLC46A3, CYP2A6, PKHD1, NNMT, CLEC4G, PPP1R1A, SLC25A18, SPP1, HSD17B2, DKK1, ITGA9, KBTBD11, CLRN3, MT1G, TACSTD2, CCT3, MAGEA6, MARCO, NGFR, GSPT2, FRMD4B, CYFIP2, DEFB1, APCS, RBMS3, REEP6, JCAD, DEPDC1B, DAB1, C7, DHRS1, UBE2T, ADH1A, CDH1, CLTRN, ID4, CDHR2, MSH2, ILF2, ANGPTL6, PROZ, FAM149A, FBP1, CCL4, SHCBP1, LHX2, EPHA3, DSEL, DYNLT5, CCDC3, SFN, CTH, GNMT, ZG16, DBH, LCAT, PTGS2, RFX5, MFSD2A, RACGAP1, ITGB8, IL33, NXF3, CXCL11, PITPNM3, GYS2, PLIN2, EPHA2, DMGDH, SLC22A1, UROC1, CENPU, SLC19A3, PLPP3, C12orf75, SPINK1, HSPB1, DAO, ECT2, GADD45B, SLC35D1, CPN2, RIPOR3, FZD6, MELK, PRC1, GABRP, MAMDC4, NR4A3, PDE7B, SIPA1L2, LEF1, FANCC, COL14A1, KIF18B, DIRAS3, ASPM, HHIP, SLC16A14, KCNMA1, GREB1, NPC1L1, HPD, GPR180, AFM, CA2, MASP1, CDCA3, SRPX, NRCAM, SLCO1B3, MTTP, SQLE, PLCB1, COL4A1, MROH2A, SPP2, SUCLG2, ADAMTSL3, VIPR1, OTC, TBX15, LDHD, SLC51A, CENPW, RETREG1, CYP4F2, CPEB3, EML6, PODXL, SDS, ABI3BP, SULT1C2, CCL2, FBLN5, SLC7A2, CKAP2, ARHGEF26, FNDC5, CYP39A1, BBOX1, ISX, UGT3A1, SRD5A2, FLVCR1, RTP3, KIF4A, GBA3, FOXM1, SPC25, CHST4, AGXT2, CENPF, CDC20, PROM1, CYP2B6, CCNA2, CD1D, C6, NQO1, CEP55, SLC38A6, CIDEB, F11, MOGAT2, ASPN, ALDH8A1, KIF20A, TKFC, ATAD2, STAB2, DUSP5, MFAP3L, TAT, HGFAC, DCAF4L2, CENPL, ZNF595, CENPK, PLGLB2, DEPDC7, SLC39A5, STK39, CCNB1, FABP5, STEAP4, NUF2, AKR1B10, KNL1, SPARCL1, C8A, PPM1E, DIO1, GCDH, ARMCX3, CDKN2C, SLC25A15, TOP2A, C9, IGF2BP3, STMN1, CYP26A1, PRODH2, IER2, FAM133A, PLXNC1, ADH1B, SLC17A1, A1BG, ACSM5, THBS4, INMT, RNF125, TKT, CLYBL, CPED1, BCO2, FAM13A, TUBE1, ASS1, GABARAPL1, SLC9B2, NR1I2, UNC93A, MT1HL1, RELN, TIGD1, HSD11B1, LOX, MAP2, ADAMTS1, KYNU, CCL21, SSR2, ZFP36, F9, PIK3C2G, FGFR2, LYVE1, ANKRD29, SLITRK6, EGR3, PLAG1, OSBPL3, PCDH9, SULF2, LAMA3, ALKAL2, CCN1, APOA5, SOCS3, RRM2, ACSL1, ADH6, ZSCAN31, LAMC1, EVA1A, GPR158, C1R, RCAN1, RBP7, SLC16A4, BGN, MNS1, CCDC198, TM6SF2, TSPAN12, SLC3A1, GJC1, MND1, MAP2K1, CCL19, ARK2C, ACSM1, PLCXD3, GBP1, GPC3, CENPE, ACADSB, ADH1C, BHMT, CD200, HMGB2, LRRC1, KIF2C, HABP2, PRKAR2B, PTTG1, DCN, PRG4, ZIC2, TTK, XDH, PSMD4, NPY1R, PLAC8, TMEM154, RDH16, CYP2C8, ST6GAL2, TBXA2R, ESR1, PRSS8, FTCD, MCM3, BMPER, ADH4, CYP1A2, TOMM40L, AKR1C3, FCN3, RGS2, PDGFRA, VSIG4, OLFML3, MT2A, XK, NAAA, ADRA1A, SERPINA7, SULT2A1, CFTR, ADIRF, KCND3, FAM169A, BDH2, EGR2, EDIL3, ZFP1, KPNA2, ST3GAL6, CXCL14, PBLD, GINS1, DNAJC6, PLIN1, ITGA6, PCLAF, COXFA4L3, FAS, ANGPTL1, NEK2, GAS2L3, SLCO1B1, CFHR3, SPRYD4, ECRG4, SLC27A5, TPX2, ALDH1B1, LY6E, SULT1E1, SLC22A7, ACMSD, DUSP6, MLIP, IGF1, GHR, SLC17A3, CSRNP1, DEPDC1, BAG2, CCDC34, LDLR, SOX6, SGO2, FCGR2B, TCF21, AQP3, PIGR, PDZRN3, CD109, EHHADH, INHBE, SLC22A4, ITIH4, GEM, MXRA5, RGS5, JCHAIN, SKAP1, OAT, HAO2, IGFBP3, DPT, PPARGC1A, TTPAL, HOGA1, CNIH4, AVPR1A, EPHX2, SHBG, APOBEC3B, CP, CYP3A4, HAL, COL4A2, EBF1, CPS1, DLG5, OGDHL, FETUB, RBP5, GLYAT, SLC4A4, TEK, TXNRD1, EPB41L4A, GPD1, CDH19, CYP2C19
Column: Table_2.XLSX-diffTab_GSE121248_logFCcutoff_1-id
Caption: B-induced HCC adjacent normal tissues and 70 human chronic hepatitis B-induced HCC liver tissues. **Supplementary Table 2**  The results of the differential analysis of the GSE121248 data set  Click here for additional data file

Genes (243): GZMA, CPLANE2, OAS2, ZNF814, HKDC1, SPDYE2, CCNA2, MOGAT1, GOLM1, NOL4, BCL2A1, CCNE2, GRTP1, PTGDS, MGP, SDC3, ACTN4, RASGRP1, LEPR, STK17B, MYOM1, NPAS2, KLF4, CIDEB, ZNF738, LCK, ENPP2, KBTBD11, TPX2, CCR2, GPX3, SMOC2, CXCL10, PARVG, CNKSR2, TFEC, CACNA2D1, NIBAN1, CDKN1A, FABP5, PDGFD, AFMID, UBA1, PGF, CXCL9, CD44, CCL5, EFEMP1, ZBTB10, LONRF2, PFN1, SUSD3, MT-ND6, NR1D2, RGS1, SLAMF7, MROH2A, BANF1, PTPRE, GPR18, SOX9, GNL3L, GALK1, PLEKHA6, MAD2L1, TAPBP, PLXNC1, LAIR2, FXYD5, P4HA1, LENG8, CD27, RHOB, ZNF721, HCK, PLTP, STK39, PNMA2, FUS, S100A11, PTPN22, PLP2, NCAM2, SLC22A3, SH3BGRL3, NEK2, FKBP1A, TOX, WBP2, SPATA18, GEN1, PTGR2, HINT3, DTL, PCLAF, P2RY13, CCL8, TYMS, NCOR2, RCSD1, SLFN12, NUSAP1, CD8A, TXNIP, HAUS2, MAML2, GPNMB, SASH3, GPR88, ADAMTSL4, CCL19, COL5A1, PARVB, COL4A4, TRAF5, ITK, DKK3, KNCN, PTTG1, TMT1B, MAB21L2, ASB9, SDHAF3, ZNF224, CD69, HPSE, COL4A3, HLA-DMA, TIE1, CXCL8, PEX19, SLC25A47, ZNF160, JAZF1, MINDY1, CSF2RB, HDAC6, CLDN10, LAMP3, CD2, SULT1E1, COL6A2, UBXN2A, SGMS1, UHRF1, GLYATL1, CNTN3, DEPDC1, TSPAN13, LPA, FCRL3, EHF, ADA2, PLD3, HLA-DOA, BARD1, GZMK, TMEM154, GSN, TM6SF1, HPR, MEIOC, KCNJ3, RCAN2, PRG4, BCHE, YARS2, PHLDA1, TNFAIP2, SERPINE2, KANSL1L, KCNN2, PDIA3, CXCL11, TTPA, CHST4, PPP4R4, BTG2, EGR2, ZMAT3, JAKMIP2, SLCO4C1, OSBPL3, SAMD9L, AKT1, AP2M1, ESF1, DCAF17, CDK1, PVRIG, KCNK5, SLC7A1, CCL21, CST3, RBM42, CD74, CCND2, TRHDE, PLEK2, ITPR2, RTN1, CCDC125, POU2AF1, ABCB11, ABO, CAPN2, PDE4B, APCDD1, TOP2A, HCLS1, ADAMDEC1, FCER1G, SOX4, RRM2, IL32, ZWINT, IGFBP4, TGFB1, CPEB3, NETO2, SLC25A43, SSPN, RGS4, LCP2, CCL4, MTHFD2, SLITRK3, LRRC25, MMP2, THAP5, RGCC, NUDT16, CFL1, ZFPM2, GPR37, AKIRIN2, MAP2K6, ADAMTS17, TRIM22, JUND, CUX2, ARRDC3, MMD
Column: Table_1.XLSX-diffTab_GSE83148_logFCcutoff_1-id
Caption: data set includes six human normal liver tissue samples and 122 HBV-infected hepatitis samples. **Supplementary Table 1**  The results of the differential analysis of the GSE83148 data set  Click here for additional data file

Paper: PMC8440810
